Gene lists read by software from the paper's tables and supplementary files (Rummagene). Names were converted to human gene symbols, whatever the organism studied; row order is not kept.

Genes (66): ABTB2, AK8, ANKAR, ANKS3, APLF, ARL5B, ATP8A2, BACE2, C1orf53, CDK5RAP2, CFB, COL24A1, CSTPP1, DGKE, DNAAF10, DNAI1, DNAJC13, EDRF1, ENTPD4, FAT1, FBP1, FSTL4, HCN3, HIKESHI, HRCT1, HSPA9, HYDIN, IL1RAP, INTU, IQUB, ITIH5, KIF11, KLHL22, LRP4, MAN2B2, MBD5, MRPS27, MYBPHL, MYH4, MYH6, NGDN, NONO, OR8B3, PCSK5, PLXNA1, PXYLP1, RBKS, SAP130, SLC12A3, SLC26A2, SMG1, SNAPC1, SOX15, SPIRE2, SUPT6H, TAF1L, TLCD5, TMTC2, TRIB1, TULP3, TYK2, VEGFA, VGLL4, WIPF3, ZNF280D, ZNF347
Column: Data_Sheet_1.xlsx-Supplemental_Table_3-Gene_refGenecanonical
Caption: product of the second round as a template, and pEGFP-C1-NONO-KpnI-F and pEGFP-C1-NONO-BamHI-R as primers (**Supplementary Table 1**)  Click here for additional data file

Paper: PMC7701169
